Paper: PMC9986822
Source: Rummagene, which extracts columns of genes from supplementary tables. Genes are given as human symbols even where the study used another organism, and not in the table's order.

Column: EMBR-24-e56310-s009.xlsx-LGCs_only-Dataset_EV4_Transcripts_differentially_expressed_in_LGCs_only
Caption: investigated cell type‐specific pathways. The uniquely differentially expressed transcripts in LGCs (Fig 4A; Dataset **EV4**)  Dataset EV4  Click here for additional data file
Genes (197): ACADVL, ACSS2, ACTN1, ADD3, AGTPBP1, AIM2, AK1, AKAP7, AKR1B1, ALDH1A1, ANKRD12, APOBEC3A, APOC1, APOE, ARHGEF1, ATF5, ATP13A3, ATP5MC3, BACH1, BAZ2A, BCAP31, BCL11B, BZW1, C1S, C9orf72, CADM1, CALCOCO2, CALHM6, CALM3, CASP4, CCDC149, CD52, CDC34, CDC42SE2, CDCA2, CDK5RAP2, CIAO1, CLINT1, CLIP4, COL6A1, COPG1, CPNE8, CSF1, CUL1, CXCL10, CXCL8, CXXC5, CYBB, DHTKD1, DLGAP4, DNAAF9, DNAJC3, DTX3L, ELOC, EMP1, ETS1, FADS1, FAM13B, FAM177B, FAM89B, FANCE, FASTK, FCAR, FOXN2, FOXN3, GBP2, GCNT4, GK, GNAI2, GOLGA7, GON7, GPER1, H1-10, HERC5, HHAT, HMCES, HMGA1, HSD3B7, HSPA5, IFI16, IFI27, IFIT3, IFNLR1, IFT25, ILF2, ITPRIPL2, KANK4, KAT6A, KCNAB2, KCNJ2, KCTD9, KIAA1143, KIF2A, LASP1, LAT, LDLRAD4, LIMCH1, LRRC8C, LRRCC1, LSM4, LYSMD2, MAN1A1, MAN1A2, MAP3K1, MATK, MGST1, MTUS1, MYEOV, NAB1, NAGK, NCF4, NCOA4, NCOR2, NCS1, NDUFS5, NEDD8, NEFH, NMRK2, NOS1AP, PARP8, PCMT1, PDCD1LG2, PHKB, PHLDA1, PHLDA3, PKM, PLEKHA5, PLEKHG3, POU2F2, PPP1R37, PRDX6, PRKCB, PRXL2B, PSMD2, PSMD3, PTEN, PTER, PTK7, PXN, RAB1A, RAB6B, RABGEF1, RNASEH2B, RNF19A, RNF19B, RPL12, SAT1, SDS, SELENON, SERPINB1, SIPA1L1, SLA, SLC25A6, SLC38A2, SLC39A13, SLC6A12, SLC7A8, SLC8B1, SLC9D1, SLCO4C1, SNX8, SOCS1, SOD2, SOWAHD, SPART, SPINT1, SRSF8, SSB, SSTR2, STIP1, SUPT5H, TASL, TBC1D4, TENT4B, TIGAR, TLR6, TMEM109, TMEM217, TMX1, TNF, TNFRSF10D, TNNT1, TNPO1, TRAFD1, TRIB3, TRMT2B, TXNRD1, UBALD2, UBR7, UBTD1, UBXN7, UCHL1, USP2, VASP, VPS37B, WLS, ZNF366

Column: EMBR-24-e56310-s014.xlsx-UP_in_LGCs_osteoclast_only-Dataset_EV5_Transcripts_that_are_up-regulated_in_LGCs_and_osteoclasts_only
Caption: al, 2001. Although CD276 transcript levels are upregulated in fusing LGCs and osteoclasts (Dataset **EV5**)  Dataset EV5  Click here for additional data file
Genes (128): ACAA2, ACAT2, ACP5, ALPK3, AP3D1, APOBR, ARL4D, ATG4A, ATP2B4, ATP6V0D2, ATP6V1D, ATP6V1H, BAG3, BCAT1, CBLB, CD109, CD276, CD59, CDKN1A, CHKA, CLN3, CORO1C, CPD, CPEB2, CSTB, CTTN, CYSTM1, DEXI, DGKZ, DPP4, DRAXIN, DUSP14, EBP, EDF1, ENO2, EPS8L2, ERAP2, FAM81A, FDX1, FEM1B, FKBP15, FNIP2, GALNT6, GCHFR, GDF15, GHITM, GM2A, GPR150, H2AC6, H2BC5, HDAC9, HES2, HPGD, HPGDS, HSD17B12, HTRA4, IARS1, ITGB1BP1, KCP, LAMTOR5, LGALS3, LRP10, LSR, MAD2L2, MAP4K4, MAPRE2, MDH1, MDM2, MFAP1, MICAL3, MOSPD1, MPC1, MSRB1, MT-CO2, MT-ND5, MTMR1, MYO1C, NCKAP1, NDUFB3, NDUFS3, NMB, NRBP1, NUP210, OST4, OTUB2, PHF23, PHPT1, PIK3CG, PKD2L1, PLS1, POLE4, POLR2L, PPP2R1A, PRDX5, PSMA7, RAI14, RB1CC1, RHOBTB2, RHOC, RRP36, S100A11, SDC1, SLC11A2, SLC22A1, SLC25A23, SLC25A3, SLC38A1, SLC66A1, SPATA18, SPP1, SPTBN1, ST3GAL6, SUCNR1, SYTL1, TFRC, THEM4, TLCD2, TM4SF19, TMA7, TNFRSF10A, TP53BP2, TRAPPC2L, TRPV2, TUBB6, VPS26A, WDR43, WWTR1, ZNF385A

Column: EMBR-24-e56310-s013.xlsx-Down_in_ALL-Dataset_EV2_Transcripts_commonly_down-regulated_in_LGCs_FBGCs_and_osteoclasts
Caption: result of multinucleation in LGCs, FBGCs and osteoclasts (Fig 2A). These 191 transcripts (Dataset **EV2**)  Dataset EV2  Click here for additional data file
Genes (190): ABCA1, ABCG1, AHRR, AIF1, AKAP11, ANPEP, ANXA7, AP1S2, ARHGEF10L, ARL4C, ATP2B1, BCL3, C1QA, C1QB, C1QC, C1orf162, C1orf54, CAMK1D, CCL2, CD14, CD163, CD209, CD302, CD4, CD44, CD47, CD74, CDA, CEBPD, CIITA, CKAP4, CLEC10A, CLEC5A, CLEC7A, CLMN, CMKLR1, COTL1, CREB5, CRIM1, CSF1R, CSF2RB, CTSL, CYP1B1, DAZAP2, DDX21, DEGS1, DENND5A, DLG4, DNMT1, DOCK2, DUSP1, DYNLT1, EGR1, EPB41L3, EPSTI1, EREG, ETS2, ETV6, FAM110A, FCGR2A, FCGR3A, FCGRT, FGL2, FMNL1, FNBP1, FOS, FOSB, FPR3, FUCA1, G0S2, GAA, GALC, GIMAP4, GLUL, GPR155, GPR183, GPR65, GSAP, HCK, HLA-DPA1, HLA-DPB1, HLA-DRA, HLA-DRB1, HNMT, HSP90B1, IDO1, IER2, IFNAR2, IFNGR1, IGFLR1, IGSF6, IL10RA, IL13RA1, IL16, IL18BP, IL1R2, IL32, INPP5D, IRF2BP2, ITGAL, JUNB, KCNE3, KCTD12, KLF4, LAIR1, LILRB2, LPCAT2, LST1, LYN, LYZ, MAFB, MARCKS, MBD2, MCL1, ME1, MFSD1, MNDA, MPEG1, MRC1, MS4A6A, MT2A, NAMPT, NFAM1, NFIC, NR4A2, OLR1, PDIA3, PDIA4, PIK3R1, PLAU, PLAUR, PNRC1, PPIF, PPP3CA, PREX1, PRNP, PSIP1, PTAFR, PTGER2, PTMA, PTP4A2, PTPRC, PYCARD, PYGL, RAB31, RCC2, REEP4, RGL1, RGS2, RHOG, RHOU, RNASE1, S100A8, S100A9, SAMSN1, SASH1, SCPEP1, SECTM1, SERPINA1, SESN3, SLAMF8, SLC2A3, SLC43A2, SLC7A11, SLC8A1, SLCO3A1, SMAP2, SOCS3, SORL1, SPINT2, SPRED1, ST8SIA4, STAB1, TBL1X, TCF4, TGFBI, THEMIS2, TLE4, TLR2, TLR8, TMEM51, TMSB4X, TMTC2, TNFSF13B, VPS37C, WAS, WWC3, ZFP36, ZMAT1, ZNF331

Column: EMBR-24-e56310-s002.xlsx-FBGCs_only-Dataset_EV6_Transcripts_differentially_expressed_in_FBGCs_only
Caption: We next focused on FBGC‐specific transcripts (Fig 5A; Dataset **EV6**)  Dataset EV6  Click here for additional data file
Genes (650): ABCF1, ABHD17C, ABHD18, ABHD6, ABLIM1, ACIN1, ACP2, ACP6, ACTB, ACTN4, ADI1, ADK, AFTPH, AGAP3, AGPAT2, AHCY, AKAP12, AKAP17A, AKAP8L, AKAP9, AKT2, ALDH3A2, ALOX15, ANAPC16, ANKLE2, ANKRD36B, ANKRD36C, ANKRD55, ANO9, ANP32B, AP1G2, APEX1, APH1A, ARFGEF3, ARHGAP24, ARHGAP35, ARHGAP45, ARHGEF10, ARID1A, ARID4B, ARL5A, ARL6IP5, ARPC3, ARPC5, ARSB, ASCC3, ASCL1, ATG12, ATG13, ATP1B1, ATP2A3, ATP5IF1, ATP5MC2, ATP5PO, ATP6V0A1, AURKA, BABAM2, BANF1, BATF3, BBX, BCAS2, BCAS3, BCL2L13, BCOR, BDP1, BEX2, BICD2, BLOC1S5, BLVRB, BMP1, BRD7, BROX, BRPF1, BTN2A1, CA2, CACNA1G, CACNA2D4, CARF, CARS1, CAT, CAVIN3, CBX3, CCDC125, CCDC171, CCDC186, CCDC81, CCDC93, CCL26, CCND1, CCNYL1, CCT5, CD2AP, CD300A, CD300LF, CD36, CD84, CDC37, CDC40, CDC42SE1, CDIPT, CDK2, CENATAC, CEP164, CEP170, CHCHD7, CHD2, CHD9, CHI3L2, CHMP2A, CHMP3, CLCF1, CLCN5, CLIC1, CLIC2, COA8, COCH, COG6, COMT, COPS9, COQ10A, COQ2, CPEB1, CPNE2, CPNE3, CPPED1, CRNKL1, CSDE1, CST3, CTBP1, CTNNA1, CTRB2, CTSD, CTSV, CUEDC1, CUL2, CYB5A, CYCS, CYFIP1, CYRIB, CYSLTR1, DAAM2, DAB2, DAG1, DCAF8, DCK, DCP2, DDX52, DEF8, DHX36, DHX40, DHX57, DIP2C, DIPK1A, DNASE1L3, DOCK5, DOK2, DOK3, DOP1B, DRAM2, DSE, DST, DUOX1, DUOXA1, DUSP4, DYNC1I2, ECH1, EDRF1, EEA1, EHBP1L1, EHD3, EIF3J, EIF5, EMP3, ENHO, EPB41L2, EPG5, EPHX1, ERCC5, ERF, ERLIN1, ERV3-1, ESCO1, EVI2B, EXOSC6, EYA3, FAM219A, FAR1, FAS, FBL, FBXL5, FBXO46, FBXW11, FCER2, FES, FGF9, FHOD1, FILIP1L, FLNA, FOXK1, FRAT2, FTSJ3, FYB1, FYCO1, G3BP1, G6PC3, GANAB, GAS2L3, GASK1B, GATA3, GCC2, GGCT, GIGYF2, GLA, GLB1, GLE1, GLI3, GLS, GOLGB1, GON4L, GRPEL1, GRSF1, GSKIP, GTF2F1, GTF3C1, GTF3C3, GUCA1A, H1-0, H2AZ1, H2AZ2, HCCS, HCFC1, HDGF, HDHD5, HEXIM1, HIPK3, HK1, HLA-DMB, HLX, HMGB3, HNRNPA2B1, HNRNPF, HNRNPUL2, HOMER2, HSPA1A, HYCC1, ICAM3, IGHMBP2, IK, IKBIP, IL11RA, IL22RA2, IL3RA, IL4R, INCENP, INO80, INO80D, IPO7, IRF9, ITGB3, ITIH1, ITPR1, ITPRID2, IVD, JAKMIP2, JDP2, JKAMP, JPT1, KCNE1, KCTD17, KDM5B, KHSRP, KIAA0040, KIAA1671, KIF13A, KIF20B, KIF21A, KLF13, KLF6, KLF9, KLHDC2, KLHL24, KLHL27, KMT2C, KRIT1, KRR1, LAMP2, LAMP3, LGALS9, LIMA1, LIMK1, LMAN2, LMNA, LMNB2, LONP2, LRCH1, LRP12, LRPAP1, LRR1, LRRFIP1, LTBP3, LUC7L2, LY75, MAFG, MAN2A2, MAP1S, MAP3K11, MAPK1, MAPKAPK2, MAPKAPK3, MARK2, MARK4, MCRIP2, MCRS1, MDFIC, MED15, MELTF, METAP2, METTL9, MFN1, MFN2, MFNG, MINDY2, MINK1, MMD, MOB1B, MORF4L1, MORN2, MPZL3, MREG, MRPL24, MRPL30, MRPS27, MRPS31, MRTO4, MS4A1, MSL2, MSMO1, MT-CO1, MT-CYB, MT-ND4, MT1X, MTA3, MTHFD1, MTPN, MXI1, MYB, MYH10, MYH9, MYLIP, MYO18A, N4BP2, NAA16, NAGA, NARF, NAV1, NBR1, NCCRP1, NCDN, NCK2, NECTIN1, NELFE, NEMF, NEU3, NFAT5, NFATC2, NFATC2IP, NFIA, NHERF1, NIPA1, NIPAL2, NMT1, NOP16, NPIPB5, NPTN, NRP2, NUCKS1, NUCLEOLIN, NUDCD3, NUDT3, NUP62, NUP93, NXPE3, OFD1, OGA, OSBP, OSBPL1A, OSBPL2, OSBPL8, OSCAR, P2RY1, PABPC4, PARM1, PATJ, PBXIP1, PCBD1, PCBP1, PCBP2, PCM1, PDE6D, PDK3, PFKFB4, PHACTR1, PHB2, PIGT, PIK3AP1, PIK3C3, PIK3CD, PIK3IP1, PIKFYVE, PIP4K2A, PLA2G4C, PLAAT3, PLK3, PLXDC1, PMAIP1, PMVK, POFUT4, POLE3, POLR2E, POLR2J3, POP1, POR, PPARG, PPFIBP1, PPM1L, PPP1R12B, PPP1R14A, PPP1R9B, PPP3R1, PPRC1, PPT1, PRDM10, PRKACA, PRKAR2B, PRMT7, PRPS1, PRRC2A, PRRX1, PRXL2A, PSAP, PSMD14, PSMD7, PSPC1, PTGER4, PTPRU, RAB12, RAB30, RAB38, RAB5C, RAB9A, RACK1, RAD23A, RAD50, RAD52, RALB, RAP2A, RAPGEF3, RASSF3, RASSF7, RBCK1, RBM11, RBM17, RBM8A, RFK, RHBDD2, RHNO1, RICTOR, RORA, RPL10A, RPL3, RPL35A, RPL5, RPL7A, RPN1, RPN2, RPRD1A, RRAGA, RSKR, RSL24D1, RSPH3, RTN3, RUNX1, S100A1, S100A13, S100A16, SAMD9, SAP30BP, SCAF1, SCD5, SCG5, SCN11A, SEC11A, SEC14L1, SEC23IP, SELENOT, SELPLG, SERP1, SF3B2, SF3B5, SFSWAP, SGK1, SGPP1, SGSM2, SH3BGRL, SH3YL1, SHPK, SIGLEC14, SIRT1, SLC12A2, SLC16A7, SLC18A2, SLC26A6, SLC29A1, SLC31A1, SLC35B4, SLC35E3, SLC39A10, SLC43A3, SLC44A1, SLC4A8, SLC60A2, SLC6A7, SLC7A1, SLC9A2, SLCO5A1, SMAGP, SMARCA4, SNAI1, SNRPD1, SNRPF, SNRPG, SNX18, SNX9, SORD, SP140L, SPAG7, SPG21, SPI1, SPN, SPNS1, SPR, SPTSSA, SQLE, SREK1, SRP54, SRPK1, SRSF11, ST3GAL2, STARD4, STARD7, STK39, STX17, SUCLG2, SULF2, SURF2, SUSD4, SVIP, SWSAP1, SWT1, SYK, SYT6, TAF1D, TAPT1, TAS2R4, TBC1D16, TCP11L2, TECPR1, TGFA, THAP12, TIAM1, TLNRD1, TMED10, TMEM129, TMEM130, TMEM135, TMEM140, TMEM144, TMEM179B, TMEM9B, TMT1A, TNFSF15, TNIP1, TOR4A, TOX4, TP53INP1, TPD52L2, TPI1, TPM3, TPST2, TRANK1, TRAPPC9, TRIM28, TRIM31, TRIM56, TRIQK, TSC22D2, TSTD1, TTC9, TUT7, TYROBP, TYW5, U2AF1, UBASH3B, UBC, UBE2E1, UPF2, UPF3B, UQCC5, USB1, USP18, USP5, USP8, UVSSA, VAMP2, VASH1, VAT1L, VCL, VIPR1, VLDLR, VRK1, WARS1, WDR18, WDR70, WHAMM, WIPF1, XBP1, XKR3, XXYLT1, YIPF2, YIPF4, YWHAE, ZC3H4, ZC3HAV1, ZCCHC2, ZFAND3, ZFC3H1, ZMYM1, ZMYND8, ZNF117, ZNF219, ZNF236, ZNF292, ZNF503, ZNF528, ZNF587, ZNF618, ZNF664, ZNF714, ZNF763, ZNFX1

Column: EMBR-24-e56310-s004.xlsx-up_in_ALL-Dataset_EV3_Transcripts_commonly_up-regulated_in_LGCs_FBGCs_and_osteoclasts
Caption: of multinucleation in LGCs, FBGCs and osteoclasts (Fig 3A). These 66 gene transcripts (Dataset **EV3**)  Dataset EV3  Click here for additional data file
Genes (65): ACAA2, ACAT2, ALPK3, AP3D1, APOBR, ATP6V1D, ATP6V1H, BCAT1, CBLB, CD59, CDKN1A, CPD, CSTB, CTTN, DGKZ, DPP4, DUSP14, ENO2, EPS8L2, ERAP2, FKBP15, FNIP2, GALNT6, GDF15, GM2A, HDAC9, HSD17B12, HTRA4, IARS1, KCP, LGALS3, LRP10, LSR, MAP4K4, MDM2, MICAL3, MOSPD1, MT-CO2, MT-ND5, NRBP1, OTUB2, PHF23, PKD2L1, PPP2R1A, PSMA7, RAI14, RB1CC1, RHOBTB2, RHOC, SDC1, SLC11A2, SLC38A1, SLC66A1, SPP1, SPTBN1, ST3GAL6, SUCNR1, TFRC, THEM4, TLCD2, TM4SF19, TP53BP2, TRAPPC2L, TRPV2, WWTR1
